Paper: PMC5460027 (part 2 of 6)
Gene lists read by software from the paper's tables and supplementary files (Rummagene). Names were converted to human gene symbols, whatever the organism studied; row order is not kept.

Column: ncomms15580-s6.xlsx-Sheet12-S
Caption: Supplementary Data 5Comprehensive pathway analysis for mutation-specific MiSL candidates in each cancer type
Genes (692): CCDC82, SCAP, TTBK2, ITGAL, CPXM1, TECPR1, COL4A3, SYNJ1, DCAF1, SLC26A5, MYO3A, AKAP11, SYNE1, SIGLEC1, ATP9B, NUP160, CPAP, SPTA1, MED24, L1CAM, GCC1, ERN2, PAPLN, KIF26B, ATF6, RAI1, ITGA2B, RBL2, DDX25, NDST1, TMPRSS7, NEXN, TTK, USP9X, CAMSAP3, CSDE1, DACT1, TECPR2, SGO2, CCDC144A, ZBTB33, ABCA7, TEP1, SPG11, DCT, SHROOM2, AP4E1, MAGI2, ATP2B4, ICE2, RBSN, IPO13, ZNF532, ABCG1, VWF, CTNNB1, CACNA2D3, PPEF2, FAM47B, WDR33, PLXNA3, VPS8, ASB15, UNC13B, DAAM1, TAS1R2, FLII, CEP135, PCDHGB7, NCAPD3, LARP1, ALOXE3, KIF21B, AFAP1L1, PCDHGA9, RUSC2, NAT10, MFSD6, AGBL5, CLEC16A, SMPD1, MLH3, CADPS2, ALG13, SLITRK2, DCHS2, PCDHA8, AMPD1, ZNF551, SLITRK1, ZNF479, PREX1, CD163L1, WNK1, TOPORS, CNOT1, CARMIL3, SPEN, HK2, TLR5, POU4F2, ADAMTS17, TNRC6A, INPPL1, CNGB1, SPECC1, ADGRV1, NSD1, SIN3A, PYGO1, OLFML2B, PTPRB, NOD2, MUC4, CLSTN1, USP16, HERC6, RIMS2, CNTNAP5, F5, TEX14, ZBTB40, SH3BP4, FAT1, RPS6KA2, FGFR2, PREX2, MYO7B, DOCK11, ACSM3, POTEE, MYH1, GRID2, AQR, DLG2, PHEX, FAM13A, ROBO1, RUBCN, EPHA10, SART3, ANKRD27, CDKL5, PPEF1, SESN3, FYCO1, GRIK3, PKHD1L1, ZNF107, DMXL2, FARP1, ZBED1, RAB3GAP1, MDGA1, DNAH14, ADCY7, LRP2, GOLGA5, RANBP6, PRDM1, LAMA3, SLC26A4, UGT2B15, PIK3R1, HYOU1, CILP, GUCY2F, DCTN1, SMARCA1, ZFHX3, CRTAC1, PTPRZ1, CIC, PCDHB16, ACE2, FZD6, KDM3B, IKBKB, NHSL2, ZNF649, SRRT, CFAP74, DMD, SH3TC1, NIBAN1, ARHGAP35, RGS9, IGSF1, KCTD3, FAT4, SACK1B, ZFP2, HDAC4, SMC1B, HNRNPUL1, ZNF366, CYP4F22, UBR1, XYLT1, SCAF4, EML5, JAK2, STAT1, DZIP1L, PSME4, HSPH1, TG, ZNF445, ZNF518A, SEC24C, ATAD2B, EYS, RTL1, PASK, RHOBTB1, FOCAD, DSG2, OTOGL, DOCK9, DNAH6, RBM6, MTUS2, CNST, REV1, PAPPA2, FGFR4, TEX15, THSD1, KNTC1, UGGT2, CAPN6, SEZ6L, GAPVD1, ZMYM3, DHX57, OR5F1, KIAA1217, NES, COL4A6, MKI67, ATP13A1, SAP130, EHBP1L1, RYR1, NCOA6, FSHR, MAGEC1, PTEN, ELAPOR2, DNAH2, DTNA, TSC2, N4BP2L2, FCRL5, ENTPD6, ELL2, ARHGAP20, ERICH6, LY75, ARFGEF2, XPO4, GRM2, ARHGEF1, LVRN, CIT, VWA8, EML1, MDN1, IREB2, ZNF599, FBXO10, GNPTAB, ABCA12, MON2, GAB2, SV2C, EFCAB5, UBA6, DBH, FREM1, ADCY5, RBFOX1, FAM47A, GYS1, CASK, CACNA1B, KSR2, GANC, LPL, L1TD1, LRP1, ASCC3, DHX35, SLC26A3, ZNF229, PCDHGA5, ZNF644, CTCF, GABBR2, SPATA31E1, RYR2, HCFC1, IKZF1, NUP98, ZNF804A, PKD1L2, CCDC30, SORCS2, PNPLA7, GPC5, KDM5C, COPB1, SLIT1, FGD1, DCAF12L2, KCNH1, CHD8, LAMB3, TJP1, NCOR2, NUP153, BAZ1A, DDX60L, PPIG, PAPOLG, PCDHA1, NBEA, PAPOLB, TMEM131L, RTEL1, LRFN2, RPL22, DEPDC5, DDX60, SLIT2, CR1, GRIP2, MSH5, OBI1, KRT23, ZNF442, PCDHGA11, MAGED1, ZC3H18, MUC17, PRKD1, PPM1D, RPGRIP1, ZMYM4, SLC4A2, HERC5, ABCB7, VPS13D, NLRP13, KRAS, PRPF8, COL7A1, CDC42BPB, VAV3, ZBTB38, CEP295, USP34, FAT3, PSD3, DENND4C, DIDO1, TRDN, UGT2B11, APOB, FRAS1, CCNT2, ICE1, WDR11, SLC16A2, PGAP1, TACC2, QRICH2, ITGA5, DROSHA, SYDE2, HSPG2, AXDND1, IRS4, IGSF22, RIPOR2, INTU, RBM10, SLC4A4, NWD1, CSE1L, ZNF354C, TRPC5, SOS2, DNAH1, IMPG1, PTPRD, LAMC3, UTRN, SLC12A1, MORC4, AHNAK, TOP2A, HHIPL2, F9, OR2M2, TNKS, RNF213, NCOR1, PCDHA9, TLE4, FRY, DIP2A, RFC1, ZFP90, TLR2, PHKA1, HTR1A, GPR179, RHPN2, TLR10, SMOX, GIGYF2, IQCN, PCNX1, CT47B1, TNS1, INPP5F, TP53, MYT1L, HCN4, HYDIN, MAP1B, PEAK1, ITPR2, CAD, GRM4, CUL7, MYOM2, ARHGEF6, RBL1, TSHZ3, AGO3, ELOA2, PCNT, DNAH5, TANC2, FGD5, CUBN, LMO7, E2F8, PCDHGB2, ESRP1, STRIP2, FNBP4, PPP1R3A, RBMXL3, AFG2A, MEI1, ZIC3, FNIP1, GLDC, ZNF117, MYO1G, HECW2, LOXL2, MTREX, KRT85, KIF5C, DNAH3, CACNA1E, ARHGEF10L, ATP10B, INTS6L, TP53BP1, SYCP1, TSGA10, CFAP43, STARD9, SHROOM3, CUX1, TPCN1, PHF8, MCC, ERC2, GRIA3, KIAA0319, BRCA1, DLGAP1, MROH2B, AADAC, PTPRS, CLTCL1, TMC4, ASH1L, MYO5B, PCDHB15, SPICE1, BRWD3, ZNF569, AFDN, DIAPH1, KALRN, PTPN13, SETX, AKAP4, CEP104, KIRREL1, CTNND1, APC, NFE2L2, SLC7A2, PFAS, RAB3GAP2, PTPRC, SHROOM4, ARID4A, FAM47C, KIF9, NEURL4, CCDC180, TFAP2B, ANKAR, ZFAT, CNTRL, BNC2, GRM1, STXBP1, CFAP70, EPHA8, TEAD4, PCDHA12, ERAP2, CGNL1, MYH6, MMP16, SSTR1, CCDC39, ZNF471, JAKMIP2, HIVEP1, DSE, DGKI, CDH1, WDR17, ELP1, NBEAL2, MUC5B, ATP1A3, EMILIN2, ITGA7, TBL1XR1, HLTF, KCND2, CAMSAP2, NALCN, SYNPO2L, NLRP5, MXRA5, HEATR1, MAP4K1, NRIP1, ZNF512, DRD2, NUP210, WDR36, CATSPERT, PCDHA10, ZNF195, NLRP12, TUBGCP3, FLT1, DOP1B, SYNE2, LRIG2, UBR5, ADAMTSL1, ARID1A, TTF1, ARHGAP31, FLG, MAST4, PCDHA6, AKNA, ZCCHC7, DSC3, RASAL1, CEP89, CSMD3, ISLR2, ZNF540, KIAA0825, AXIN2, JMY, NONO, NPC1L1, ERCC4, LRRC4C, AP3B1, DGKB, COLEC12, NEBL, ERCC6L, TTC7B, FAM120B, HSP90AB1, HELB, DYRK1A, CPAMD8, SPOCD1, FCGBP, TRAPPC10, ZNF208, CDH8, MAP3K1, RTL9, TECTA, ABCB4, HMCN1, DIS3L2, MYH4, ZNF862, DNAH9, LINGO2, NISCH, KIF1A, ARID5B, CLCN5, OGDH, MTPAP, SRGAP1, TLN1, NKAP, MYOM1, USP48, ZNF841, ASAP1, NLRP10, ZNF257, LYST, CASP8, PLXNA1, NOMO1, ROBO4, BSN, PCDHGA6, ARHGEF5, RAB11FIP1, RLF, IQGAP1, MAP1A, SCAND3, WAC, MYO15A, TRIB2, USH2A, TRPC3, CSMD1, MAP2, CREBBP, POLR2A, GPRASP1, ALPK2, RET, FAM111B, SMCHD1, CNTNAP2, SLC13A1, COL14A1, CCDC141, SON, CDC73, ZNF836, DGKD, NUAK1, SPEF2, MAP4, BTBD7, MTCL1, PIK3CG, ZNF98, ZNF507, PHTF2, CASR, ADRA2B, SLC22A2, CKAP5, NUP214, CDON, SEC24B, GREB1L, SKIC3, PARP9

Column: ncomms15580-s7.xlsx-Sheet1-Supplementary_Data_6_Summary_of_Recurrent_MiSL_Candidates
Caption: Supplementary Data 6Summary of Recurrent MiSL candidates (cancer-specific and pan- cancer) and pathway analysis
Genes (21): KLF3, RHBDD3, HMGXB4, ZNRF3, TNKS, MORC2, ERICH1, PSMD7, TTLL12, XRCC6, FBXO7, PRR5, PARVB, KMT2A, TJP2, CNOT7, SETD6, CIRBP, DCUN1D5, HMBOX1, PES1

Column: ncomms15580-s7.xlsx-Sheet2-Recurrent_MiSL_candidates_genes_that_are_MiSL_candidates_of_5_of_MiSL-targetable_mutations_in_breast_cancer
Caption: Supplementary Data 6Summary of Recurrent MiSL candidates (cancer-specific and pan- cancer) and pathway analysis
Genes (55): NAIP, GNA11, MIEF1, QRICH1, BTRC, POLL, MDN1, SGSM3, FNDC3A, CSNK1G3, DRG1, IKZF5, ZFYVE21, NSA2, AP3B1, CLASP2, KLHL9, TTLL12, TAF9, DHX29, GBF1, KBTBD4, PTCD2, TENT2, NDST2, USP19, SETX, COX15, TRIM23, ACO2, ZC3H18, CARNMT1, PDCD6IP, DHX38, SEC16A, CDK5RAP2, PHAX, CCDC71, TCF20, MRPS27, PURA, STN1, TIMM9, RHOT1, NME6, PITPNB, RAD17, FYCO1, FCHO2, PES1, ERBIN, YTHDC2, XRCC6, BTF3, NDUFS4

Column: ncomms15580-s7.xlsx-Sheet4-Recurrent_MiSL_candidates_genes_that_are_MiSL_candidates_of_5_of_MiSL-targetable_mutations_in_colorectal_cancer
Caption: Supplementary Data 6Summary of Recurrent MiSL candidates (cancer-specific and pan- cancer) and pathway analysis
Genes (33): PSMG2, SDHD, DLAT, NFATC3, USP28, MTA1, TRMT5, GRAMD4, TOGARAM1, DDX24, SETD3, SFT2D1, CMIP, UBR7, SMPD2, NIBAN2, VAPA, COX16, MMP15, ENDOG, DPAGT1, NAPG, PLPP2, TUBB4B, MRPL41, SREBF2, LMBRD1, PPP2R5C, MAP1LC3B, NDUFV2, TIMM9, SNW1, JKAMP

Column: ncomms15580-s7.xlsx-Sheet6-Recurrent_MiSL_candidates_genes_that_are_MiSL_candidates_of_5_of_MiSL-targetable_mutations_in_glioblastoma
Caption: Supplementary Data 6Summary of Recurrent MiSL candidates (cancer-specific and pan- cancer) and pathway analysis
Genes (10): MAP2K2, DCTD, NPAT, MTPAP, AGFG1, N4BP2L2, SMARCB1, NF2, ASCC2, GLT8D1

Column: ncomms15580-s7.xlsx-Sheet9-Recurrent_MiSL_candidates_genes_that_are_MiSL_candidates_of_5_of_MiSL-targetable_mutations_in_kidney_cancer
Caption: Supplementary Data 6Summary of Recurrent MiSL candidates (cancer-specific and pan- cancer) and pathway analysis
Genes (16): CDK7, DUS2, COG4, SAP18, VAC14, RPL36, PMM1, TPT1, RPS15, RPS23, BSG, TDRD3, ATF4, ALKBH7, TAB1, PLIN3

Column: ncomms15580-s7.xlsx-Sheet11-Recurrent_MiSL_candidates_genes_that_are_MiSL_candidates_of_5_of_MiSL-targetable_mutations_in_lower_grade_glioma
Caption: Supplementary Data 6Summary of Recurrent MiSL candidates (cancer-specific and pan- cancer) and pathway analysis
Genes (418): ZRANB1, AGTRAP, TAB1, USP10, ZNF202, ATMIN, MAP2K4, PHF3, EHBP1L1, BID, BAHD1, POLL, DCAF4, SHLD2, ARHGAP12, HDLBP, BTRC, PGAP2, VPS11, EIF4EBP2, FXR2, GLE1, CAPRIN1, COX10, ZCCHC4, SMAD2, SUPV3L1, TOPORS, PASK, SLC39A3, FBXL15, ZZEF1, MAPK7, STK25, RSRC1, RTN4IP1, TLE6, CNNM2, AFDN, PARP8, LYPLA2, SIRT1, RPS24, GHITM, ACTR1A, COPS2, TTC28, SLC12A6, SREBF2, CISD1, TUG1, YJU2, USP28, INVS, TPP1, ZNF408, CCDC134, TRAP1, AGAP1, MRPL18, DNAJC12, NDST2, NOLC1, ST13, RASSF2, PPA1, MON1B, RMND5B, OSBP2, TMEM41B, CIAPIN1, RNH1, RSPRY1, SMAD4, KDM6B, XPA, EED, DCTN5, DCLRE1A, ABRAXAS2, HECTD2, PRPSAP2, SRPRA, MVD, NUP50, EIF3D, RWDD1, RCL1, PEX26, ZNF195, HMBOX1, KLHDC4, LRRFIP1, TOMM5, REXO4, DLG5, CCNH, EIF3J, SMARCB1, RABGAP1, FBXO3, PARD3, PHAX, PHF2, KIF5B, ZNF319, CTR9, RPL7A, POLR1E, REEP4, DDX17, EIF4ENIF1, RPL12, TNKS2, RMND1, PRMT7, TBC1D22A, OSBPL5, USP47, EHD1, DEPDC5, NAGA, TUBGCP2, VDAC2, RPAP1, VTI1A, PPP2R2D, NT5C2, PLPP6, ZBTB24, TRIM16, TTC19, TIAL1, SAR1A, GBF1, HPS4, OGA, BLOC1S6, GGA1, PPM1F, MCM9, FYRD1, ACAD8, TTC12, PRPF8, THUMPD1, TLR4, NLRX1, RBM22, PRDX3, TMEM9B, PUS3, TRIM3, ACTN1, DRG1, MTERF4, IKZF5, OVCA2, TMEM218, CENPT, ATXN10, GFRA1, BUB3, SUV39H1, GRHPR, SFXN1, NDUFA6, SECISBP2, RAB11FIP2, RPS14, SYNRG, UBE2J1, DDX31, LRP11, ARL2, MRPS2, MACROH2A2, AFG2B, ACTR3, WAPL, ECD, FDX1, TOB2, TTLL12, DUS2, SMIM15, TSSC4, MEX3C, TACC2, ADAMTS6, QRSL1, NDUFA10, ETS1, TEX10, PDE12, UBE2G1, TWF2, POLR2F, BCR, LAP3, STIMATE, TOPBP1, MLEC, ABL1, PCDHGC3, ARFGAP2, WAC, HLCS, PARVA, ANXA7, MTPAP, USP22, CASP3, MICALL1, FBXL5, BCCIP, CSNK1E, NUCB2, ARCN1, ACD, ZNF292, RPL17, CUTC, AP5M1, RELA, DNAL4, SNU13, NUDT2, TMEM87A, MBD2, MINPP1, GTF2F1, ZBTB6, CEP57, RTF1, API5, PKNOX2, RAB14, ZNHIT3, MBD1, PARG, CHD3, EEF1AKMT2, PECR, TNKS, ACTR8, CREBZF, RPUSD2, COQ9, CPEB3, SAMM50, PATZ1, EIF3L, INPP5K, SFXN4, NUP88, CETP, STX7, HINFP, UBAP1, PCSK7, ATG12, CIZ1, NF1, LCMT2, PPP3CC, VPS13A, FDFT1, PPP1R7, GLRX3, KIFC3, SPRED1, MED7, IGF2R, EEF2, TIMM10B, MTMR2, ANP32B, POLR3D, RAI1, TRUB1, FDXACB1, DCPS, CSTF2T, GRPEL2, COPS8, AATF, SPAG7, RPUSD4, PCDHGC4, PM20D2, MTG1, DENND10, DPAGT1, ENO1, FEM1A, TRIM8, TSR1, NCOA4, MMP15, MTHFSD, RPL26, HMGXB4, AP2B1, SMPD3, TTI2, NF2, PTPRE, NFATC3, PNPLA3, CCDC90B, RPP30, PBLD, VPS26A, PDCL, TCP1, CLN5, PAFAH1B1, CWF19L2, BTF3, ERI2, CRB3, SLC7A5, ZBTB5, AK9, JRKL, ZUP1, NAP1L4, PITPNB, PES1, TSPYL1, EPN2, HPS6, P2RX5, PIK3IP1, FLII, NAA15, EIF3A, SGMS1, ARID5A, TFIP11, USP20, DRG2, MICAL1, TMEM181, PLA2G6, TXN2, APC2, TP53BP1, TRIOBP, TP53, CNTROB, MIEF1, DHX32, TM9SF3, FAF2, TBC1D12, MTRF1L, DESI1, TRIM68, FAU, POLR2C, PIK3R1, DNAJB12, MICAL3, PARP4, POLDIP3, ZC3H7B, RPS25, CCSER2, COX15, TRIM23, BUD13, ASB1, FIG4, TBP, PTEN, ZNF263, SETD6, ANKRD49, RPS23, ZCCHC2, FBXO7, DYM, RNF141, MPDU1, SEC24C, OSBP, NFRKB, TSPAN14, ARFIP2, BCL2L13, VAMP2, NOP10, COG4, CABIN1, MTMR3, DDX21, DHX38, AFAP1L2, MRPS16, LMAN1, FAM120B, PHRF1, TLN1, BRD3, KPNA5, PRKCD, BTBD6, AARS1, PRR22, SEC23IP, USP43, TSPO, KDM4B, MADD, PSME3IP1, FBXL4

Column: ncomms15580-s7.xlsx-Sheet13-Recurrent_MiSL_candidates_genes_that_are_MiSL_candidates_of_5_of_MiSL-targetable_mutations_in_ovarian_cancer
Caption: Supplementary Data 6Summary of Recurrent MiSL candidates (cancer-specific and pan- cancer) and pathway analysis
Genes (20): HSCB, SNRPD3, LYRM2, MPST, UBB, MPDU1, SNU13, WRNIP1, MRPL18, BPHL, DDT, PTPN2, ST13, MCAT, SYNCRIP, ANAPC10, XRCC6, RRP7A, CEP43, WDR18

Column: ncomms15580-s7.xlsx-Sheet15-Recurrent_MiSL_candidates_genes_that_are_MiSL_candidates_of_5_of_MiSL-targetable_mutations_in_uterine_cancer
Caption: Supplementary Data 6Summary of Recurrent MiSL candidates (cancer-specific and pan- cancer) and pathway analysis
Genes (224): CNTROB, KIF13B, TK2, KIF1C, MBTPS1, CHAF1A, SIRT6, CRK, OGFOD1, ANAPC2, NDUFS7, POLRMT, SF3B3, CENPN, TOM1L2, WDR81, PAFAH1B1, MON1B, MAPK7, NELFB, MIER2, FLCN, VAC14, CFDP1, FEM1A, AP1G1, NUP50, KLHL18, RAPGEF1, PMPCA, XRCC6, PPP2CB, ANP32B, FBXO31, HSDL1, GOT2, KCTD9, TRMU, RSPRY1, PITPNM3, OSGIN1, SLC38A7, MPHOSPH6, FBXW2, WWP2, EDC4, SRR, SGTA, AARS1, MAP2K4, GOLGA2, ZSWIM7, MPND, GINS2, INIP, RANBP3, PHLPP2, ASB6, GTF2E2, DOLPP1, NOB1, TNFRSF10B, POLDIP3, RFWD3, SH3GL1, CDC34, CNOT1, BICD2, SMCR8, VPS11, UQCR11, MAP4, SRPRA, ATMIN, R3HCC1, MKNK2, TSR1, THAP11, GPS2, TSTD2, PARD6A, DHX38, PIP5K1C, PSMB7, SURF4, ZNRF1, FAM120A, UBQLN1, RANBP10, DDX28, EMC8, PIAS4, TRAPPC4, CHD3, UBXN6, GNA11, MVD, TERF2IP, TRIM35, IPPK, MCOLN1, CAMTA2, VPS37A, CSNK2A2, ADAT1, NDEL1, GTF2F1, DPP9, NUP188, PSMD6, SMG6, GINS3, PPP3CC, COX10, TANGO6, PRPSAP2, FXR2, DYNC1LI2, MAPKAP1, NFATC3, FZR1, CIAPIN1, MAP1LC3B, VPS4A, PCSK7, ERICH1, DDX19A, HMG20B, CYB5B, NCBP1, SCO1, ZBTB7A, DENND1C, FKBP15, EXOSC6, GABARAPL2, ZDHHC7, ELAC2, KARS1, APBA3, USP10, CTU2, MARVELD3, UHRF1, LEPROTL1, MED27, THOP1, NTMT1, XPO7, KHSRP, CIZ1, ATP6V1B2, WDR59, PSMB6, FCSK, CMIP, E2F4, CDT1, EEF2, TNK1, FLII, MAP2K3, DAPK3, TCF3, OSTF1, PRPF8, REEP4, ANKFY1, ACD, DPH1, SLC7A6OS, NCOR1, DDX19B, MEX3D, PFN1, GAN, GLG1, NIPSNAP3A, DUS3L, RNF166, ALKBH5, HSBP1, UBE2G1, ATPAF2, TAF9, ZNF57, RAI1, UTP4, CYB5D1, CKLF, GPR108, FDFT1, ATP6V0D1, FA2H, CHMP7, DUS2, ZNF367, ZC3H18, ARHGAP45, ABL1, ATXN1L, POLR3H, ZZEF1, EIF4A1, LONP1, CLPP, COX4I1, PSMD7, RPUSD4, MYO1C, KATNB1, TRAPPC2L, STK11, ZCCHC14, MON1A, CENPP, SNX9, GPR107, MLYCD, RNF126, INPP5K, TTC19, RAD23B, ZNF778

Column: ncomms15580-s7.xlsx-Sheet17-Pan-Cancer_Summary_of_Genes_that_are_identified_to_MiSL_Candidates_for_Recurrent_Mutations_in_Different_Cancer_Types
Caption: Supplementary Data 6Summary of Recurrent MiSL candidates (cancer-specific and pan- cancer) and pathway analysis
Genes (1000): KLF16, C2CD2L, ALKBH8, MED27, PIK3C2A, ACAT1, UHRF1, PHAX, MYL12B, PDHB, TKT, ZNF292, PSMD5, RAI1, UBE4A, CHUK, MARK3, MMAA, COPS4, HYOU1, FOXRED2, MCAT, TUBB4B, CNTROB, KATNB1, MED22, EDC4, STK10, DRG1, RNF20, REEP6, ADCK1, RNF185, ECE2, TNKS2, DHX32, CSNK2A2, CLN5, LRBA, CUL5, GCAT, NPM1, PPP4R1, FBXW2, MTERF4, SAP18, ANKS6, TMEM126B, ALKBH5, TCF20, TPT1, MTHFD1L, PHF10, JMJD8, CNOT3, PLIN3, KLHL18, CARS1, CHMP7, PPA2, COQ3, YJU2, DUS3L, ABITRAM, ASAH1, SLC7A5, VTI1B, ZNRF3, DCTD, TMEM102, TMEM250, SEC61B, STYX, SHLD2, SLC5A10, TBC1D10A, RNF6, NCAPD3, RARS2, DOP1A, MAP1LC3B, DPM2, AKAP11, CASP8AP2, PTEN, INIP, CYB5R3, GORASP1, MRPL41, AKAP10, RAD23B, MMP15, DNAJB14, TJP2, EFHD2, TMUB1, VAPA, MED9, RNF214, OVCA2, NDUFAF1, TSR1, EIF3J, SLC35F2, SETD3, NUP214, MIEF2, NAA30, NDOR1, CUTC, COG3, REEP4, TPRN, FBXO34, CMIP, PLD6, TESK1, PHRF1, ADAT1, TUBGCP2, PSMA3, DCTN3, PPP2R2D, UBE2J1, STIMATE, NCOR1, UGCG, AFDN, RBPMS, UFM1, BTRC, PMPCA, TOGARAM1, MPRIP, TTLL12, RRAGA, DDX21, UBA5, SLC39A6, CDCA7, NANS, TFB1M, SECISBP2, KLHL28, CDCA8, WDFY3, ACO1, ABR, BPHL, CIZ1, HSPA4, UBR7, MAP7D3, FLII, DOLPP1, ATXN10, FZR1, CAAP1, PSEN1, NUDT18, RIGI, DDTL, ROCK1, EAPP, MTMR10, TOLLIP, USP28, PES1, ZBTB24, DCAF1, TLE5, PHF3, ATG5, IRF2, PRMT7, TERF2, SLC35A4, TERF2IP, COX16, HMG20B, ZNF555, CHTF8, PICALM, ACADVL, TJP1, SLC39A3, SLC44A1, TRIM35, UBE2D3, RPL29, CRK, PTPN2, CIAPIN1, ASCC2, NELFB, N4BP2L2, PPARA, TTLL5, RCOR1, RPP14, ARHGAP45, DUSP1, APBA3, RPS23, CCSER2, NDUFAF4, MAX, TBC1D13, TIAL1, EEIG1, MON1B, ETS1, RWDD1, TMEM87A, PRPF31, ZZEF1, SPIN1, SYNJ2BP, PSMG2, ERBIN, WRAP53, SMCR8, NFRKB, TRIM32, STRBP, CRB3, SEC23IP, TMEM9B, IRAK1BP1, PSMD7, PHF2, SAMD1, REXO2, MAP7, COG7, CDK19, SHOC2, TLR4, TRIOBP, SMU1, CHMP5, TFIP11, RPL17, DUS2, NUDT7, NAGA, GLE1, ELAC2, L3MBTL2, NLRX1, FOXO3, ACTR8, ATP6V1E1, GABARAP, RPS19BP1, P2RX5, MLKL, HSCB, POLQ, RALGDS, ILK, CLTA, BCCIP, PACSIN2, DNTTIP2, PITPNA, UBB, ACAD8, ARLN, YTHDC2, CHD3, TICAM1, CHMP1B, COX15, PPP1R7, AASDHPPT, POLDIP3, ZC3H7B, LEO1, TTC38, WRNIP1, LDHD, GPR107, MBD2, KCTD9, VPS26B, VPS37A, NDUFS7, POLR3H, PANX1, NUP93, NUS1, ALAS1, EHMT1, SIRT6, APPL1, RTN4IP1, JOSD1, DLST, ZNF639, GAS2L1, DLAT, PRPF4, ENTR1, CTU2, VIPAS39, EIF4E2, CABIN1, BAG5, CD274, FDXACB1, RPL36, MRPL18, MPHOSPH8, TOR1A, NAA15, RPUSD2, REEP5, TUT7, KIF1C, PSKH1, CSNK1G2, NEIL2, XPO7, H2AX, WWP2, WTAP, MAP4, KLHDC4, THOP1, LYRM2, TNFRSF10B, ESRP2, USP43, BTAF1, NF2, HDDC2, LZTFL1, RDX, ELF1, EIF4EBP2, TRMT5, POLL, CINP, FBXO7, TAF9, MAP2K2, BAHD1, BCL2L13, QSOX2, DCTN6, PHETA2, RAB14, CAMSAP1, ENDOG, ARL2BP, HPS6, NOL12, TSSC4, PIK3C3, PIGN, CNKSR3, CWF19L2, EXD3, TTK, PITPNB, ZDHHC7, IFRD2, ZMYND19, KLHL36, SMAP1, AP5M1, TDRD7, ZNF18, ZNF101, SEH1L, MRPS2, TPD52L1, IARS1, NKTR, UCHL3, BID, PARL, PPP2CB, GTPBP1, STT3A, WDR81, DHRS7, SLK, PEX3, EXOC5, NDUFA10, TRAPPC4, NABP1, EPN2, POLR1E, CREBZF, TXN2, UBQLN1, PRPSAP2, PARP8, UQCR10, TMEM126A, THAP11, TRIM13, FIG4, ST14, DDX24, SMARCB1, STK11, PSMB1, TIMM9, SPC25, MYBBP1A, SSNA1, UFSP2, GLG1, TBP, ERP44, DCAF5, SMC5, SMG6, HPS4, NFKB1, GTSE1, UQCR11, TAB1, WDR25, SNW1, SMAD4, GPR108, MYO1C, ANAPC2, DHRS7B, ZW10, CEP192, ZBTB25, ACTL6A, OGA, WDR18, SEC16A, RNMT, RRP7A, NFIB, KATNA1, PDE12, TTC8, REPS1, IGF2R, ABL1, RHBDD3, VPS18, KDM4C, SLC38A7, AHSA1, ANKRD54, NIBAN2, ADSL, WDR59, DENND1A, INPP5E, PLEKHM2, RPL7A, RABEP1, TMOD3, DR1, SNAPC4, RNF26, MTMR2, ATPAF2, ZBTB7A, MPPE1, VPS4B, RPS15, AP3M1, CEP57, ANKRD50, KLHL9, MED16, DDI2, RALBP1, PPA1, EEF2, TBPL1, HDLBP, PSMG4, ANAPC10, RIOK2, BICD2, TSC1, IPO7, TCF3, BCAR1, NCBP1, SLC31A1, ACO2, MED23, NUMB, FAM120B, ATMIN, MAPK7, ERG28, DPH1, RPL35, MIDN, PREP, MED11, ACTN1, GSR, GPS2, MVD, AP1G1, SF3B5, CNIH1, TMEM259, TTI2, EIF4ENIF1, WDR11, TUSC2, NDUFA8, TBC1D9B, PLD2, SRP14, SMIM15, HSP90AA1, RANGAP1, LEPROTL1, GPHN, ATP8B1, HMGXB4, NSD3, PPP2R5C, MTMR9, CMTR2, LMBRD1, RNASEK, GNL3, PAFAH1B1, PARP4, SAMM50, RABGAP1, CRAT, VAC14, SLC7A6, CEP43, ICMT, VDAC3, NCOA4, EI24, ACTR3, TRUB2, ZCCHC7, PSMB10, PRELID3A, TMEM184C, BCL9L, EIF3M, RTF1, FBXO44, SMAD2, RNF167, STX7, PPP3CC, NT5C2, GATAD2A, DCPS, SLC10A7, XPO1, MAPKAPK3, CTR9, LATS1, SNX9, NIFK, RHOA, MLYCD, CCDC82, LRRC57, TRMU, PAN3, MEX3C, DNAJC17, CERT1, NDUFAF2, TSLIG3B, NFATC3, APEH, UPF3B, INTS10, TNFRSF10A, ABCD4, TAF1D, TMEM184B, SRRD, TXN, PARVA, MICAL3, MBD1, RAD17, IK, PM20D2, SNAP23, MAPK1, DDX18, ZNF830, CPEB4, GPBP1, EID1, COQ9, FAM120A, USPL1, FKBP15, RHOG, ATG2B, GLT8D1, DHX29, PSMB7, PLSCR3, TRAF3IP2, EXOSC6, SURF6, RAPGEF1, MTRF1L, FANCC, LMAN1, VPS26A, TLR9, POLR2C, GIGYF2, SETX, EIF2S1, LNX2, TMEM62, ATXN3, APTX, SLC38A6, ZDHHC3, WAC, TIRAP, INVS, GPX4, PLOD1, TOMM5, GFOD2, EIF5A, FBXL4, DRG2, RBM18, GOT2, APLP2, DDX10, ERCC6L, TSPYL1, SNRPD3, SREBF2, DDT, MORC2, SH3BP2, QRSL1, TSPO, PMM1, DDX19B, MAK16, B9D1, UBXN8, FNTB, SGPP1, SRPRA, ZBTB5, ZNF57, ASB6, MFN1, GNAQ, DCAF12, EXD2, BRD3, WDR20, EXOSC10, STIM2, ZPR1, MIER2, DTWD1, RRP9, VPS39, TMEM242, DNAJA1, ACTR10, MTREX, ELF2, C9orf78, ANP32B, MTA1, CCDC134, RBM5, ZNF410, CWC15, TOM1L2, UBE2G1, CHURC1, SENP6, TLN1, PTAR1, ATP6V1B2, DPAGT1, FBXO3, CNOT7, HDHD5, TGIF1, TMEM218, NAA35, ZMYM5, APRT, RSPRY1, ZER1, FBXL5, PALS1, PEX26, EXOSC2, COX10, POLR2D, TBC1D12, MTHFSD, ACTR1A, GRAMD4, ABHD5, PPP2R5E, RAB24, TOR1B, OSBP, ERICH1, HDAC2, PFN1, CD164, ST13, NOB1, POLR2F, PRMT9, SOCS6, PPP6C, FDX1, KDM6B, ARCN1, VAV2, PUS3, SIK3, PERP, AQR, HMBS, CAPRIN1, VAMP2, SH3GL1, RANBP6, PTGR2, COG4, IL17RA, NDUFV2, DDX31, ANXA1, RFC4, CTSO, MAPKAP1, MAPK1IP1L, PAFAH1B2, GNPNAT1, PRCP, PEX7, ZC3H18, PLPP2, SCFD1, DDX19A, AP3B1, ZFYVE26, ZNF202, SFT2D1, ZBTB43, RPL26, KLC1, PLPP6, BUD13, PPP2R1B, FDFT1, TWF2, DFFA, PTPA, NME6, CHADL, KARS1, UBE2R2, ARFIP1, BSG, UBXN6, CNOT1, RCL1, SGO2, MDN1, PICK1, DLG5, TPST2, SIRAL1, ACSF3, SGSM3, SLC17A5, MRPL49, SNX14, PHF23, MTHFD1, MCM5, PPM1A, EIF4A1, DCAF10, IDH1, GALT, MPDU1, LRSAM1, LRRC8D, CCNC, QNG1, SERAC1, HARS2, ZMAT5, SPAG7, MYH9, PPP2CA, CREB3, MINK1, CCDC71, ZNF770, HERC4, ZDHHC5, SIGMAR1, IP6K1, C8orf58, ANKFY1, BAP1, NPAT, MBTPS1, PRKCD, FOXP1, ZUP1, PPP2R2A, PARVB, PDCD6IP, DNAL4, ABRAXAS2, MAP2K4, NACC1, NF1, TNK1, SLC16A1, MPST, GRHPR, NFX1, TOPORS, SOCS4, VPS11, TP53, PCNX1, ODF2, VPS36, EIF3L, SCAMP4, PPM1F, HMGCL, DHX38, SCO1, RNH1, DPH7, KIF2C, TOB2, VCP, C1QBP, NUP50, CDK7, PIAS4, CAST, RAD50, PEMT, TASP1, PDCL, RCOR2, CAMTA2, PCSK7, RNF146, XRCC6, CEP76, THOC5, XPA, CCDC90B, TENT4B, PARD3, TRIM14, METTL4, PGRMC2, MIEF1, MSRB2, ATP6V0D1, TCP1, UBAP1, GGA1, ALAD, CCDC124, AKT1, DPP7, PSMB6, GBF1, USP20, ARL6IP5, OXSR1, FYRD1, XPNPEP3, TSTD2, VTI1A, NOL6, SYK, ARFGAP3, TMEM135, URM1, ANXA7, PCM1, FXR1, MICAL1, USP19, WAPL, ERO1A, PRR5, RPRD1A, CHEK2, DESI1, ATP6V1D, SMCHD1, PRPF8, TBC1D22A, CIRBP, ZMYM2, ZSWIM7, SARAF, SRR, ZNF79, NEK9, GAB1, DCUN1D5, FBXO30, RMC1, USP10, NTMT1, GHITM, SRM, MIIP, TMEM115, ALKBH1, POLE3, TASOR, TNKS, TTC19, MRRF, SNRPN, WDR48, POLRMT, BBLN, RPAP1, ECD, LZIC, HMGXB3, RPL14, EP400, GNAI2, RNF123, AARS1, CXXC1, ATXN7, PLGRKT, RNGTT, SIDT2, GALNS, CYB5D1, EMC8, GAPVD1, PGM3, FUBP3, SETD6, ME2, FXR2, USP22, PLAA, BUB1, SPINT1, SNU13, NR1H2, AP1B1, STOML2, CDC50A, MIB1, STUB1, RMDN3, EIF3D, CHORDC1, PIGH, R3HCC1, SYNCRIP, CARNMT1, CLPP

Column: ncomms15580-s8.xlsx-Sheet3-Unnamed_1
Caption: Supplementary Data 7Predictive Biomarker Analysis using MiSL
Genes (68): APC, PLPP5, DPP6, FAM124A, WBP4, ADCY1, FAT4, NIN, LAMA3, NUDT15, FGD5, CDH23, MTAP, IL1RAPL1, TRIM13, LAMA1, PIK3CA, AKAP11, HUWE1, ZFPM2, MYH9, DNAH11, CRACD, NSD3, KCNRG, GOLGA3, LRCH1, WDFY2, MUC6, CKAP2, NEK3, MTRF1, FREM2, DNAJC15, PCDH15, RYR3, SLITRK3, ESD, MRPS31, TMEM132B, DHRS12, INTS6, EIF4EBP1, ARID2, SUCLA2, ELF1, SUGT1, KBTBD6, OSMR, RNASEH2B, TP53, TNFSF11, MTUS2, KCNH1, PTPRZ1, PCNX1, FAP, DMBT1, CSMD3, NAA16, TRIO, UTP14C, SAMD9, ATM, NAV3, RTN1, MED4, VPS36

Column: ncomms15580-s4.xlsx-Sheet1-Unnamed_1
Caption: Supplementary Data 3Summary of MiSL pipeline parameters for all MiSL relationships
Genes (588): PEBP1, OSBP2, SLTM, RFX7, PES1, EIF3K, RPL27, GALE, BUB1, SLC16A1, SRPK1, PNPO, ZNF98, BCL2L2, ATP6V0C, EXOSC10, SDSL, DST, THYN1, PTGS1, FLRT1, PPP2R2A, DNTTIP2, CKAP2L, NPW, KMT2C, HMBS, TPM2, MTHFR, TNKS, LMO2, LPCAT2, ZBTB24, UNC119B, PSMD7, ZNF358, GBP5, PUS3, NFIB, TTC1, ITGAV, SOS2, RPS24, USPL1, ZC3H7B, NOB1, ZNF681, CCDC15, CLTA, RPL26, RPS12, PRR5, ZW10, PPARA, CWC15, TTC28, PIK3R1, CYB5R3, SAYSD1, TPST2, MYH9, GAS2L1, MAP7, ARHGAP32, ATP7A, BAG2, PEX3, TXN2, LYPLA2, NECTIN1, RMND5B, PSIP1, HBS1L, SETD6, CLPX, NIPSNAP1, RNF122, SECISBP2, DPAGT1, GTSF1, KDM6B, PMM1, MDN1, TAF1D, ZCCHC10, DUSP2, SYK, YIPF5, XRCC6, ZDHHC2, TRMU, OXSR1, EIF3L, PPP3CC, AASDHPPT, EIF4ENIF1, UBIAD1, SIAE, ZNF93, SRM, TMEM267, ZNF492, DR1, ERICH1, TUT7, IL27RA, GCAT, ARFGAP3, SLC35A4, MCM5, LNX2, RHBDD3, UGGT2, SPTA1, ACOT7, CUTC, BCL2L13, GPR68, POLR2F, LMO4, TMEM45A, KREMEN1, CLCN6, ZNF219, EIF3E, PDE12, SORBS3, LARGE1, MIEF1, UQCRC2, GABRR2, BLK, KLF3, NT5M, SACK1F, ETS1, CELF2, PSMD12, KARS1, BMPR1B, JOSD1, GLO1, KLHL22, DDX18, ZC3H12C, RPP14, KLF1, PKD2L2, UBE2N, KIF2C, TMEM201, VWA5A, PGM3, DNAJA1, AQP3, REEP6, CNIH4, ST7, FEM1A, GOLGA5, PIK3IP1, CD274, YPEL4, BCL9L, CSNK1E, CREB3, PRXL2C, BCL11B, PEX14, LMBRD1, MAF, RPP30, CES2, EMP1, CIMIP2A, RPL3, PPP2CA, TP53, NOTCH1, EIF3D, HJURP, CARD19, ABHD14B, MED23, SNAPC3, CHMP5, USP10, GNG10, LITAF, ADCY7, PTPN4, HIGD2A, BUD13, CROCC, ATP5F1C, ZMYM5, CLN8, YWHAH, MAPKAPK3, RARS1, ZNF253, H2AX, MAPK14, C9orf72, TMEM123, DDX10, PCM1, ZNF248, NINJ1, CFAP68, ZNF256, TJP2, PIP5K1B, CBX6, JAM3, CCNB1IP1, MIF, IRAK1BP1, THRA, DFFA, SREBF2, EGFL7, DMPK, ANAPC1, NR2C2AP, ARID4A, RPS3, MFN2, TBCEL, GOT2, FDXACB1, ICMT, ARHGEF10, ANXA1, ZNF625, FBXO7, ASCC1, MORC2, TUG1, MAD2L2, RPL23A, ZNF257, LATS1, PANX1, CD81, PHF3, ZDHHC21, MTHFSD, ZNF280B, TSPO, RBM25, UBLCP1, NLK, KLRC4, NTN1, CBX7, HMGXB4, UTP18, TERF2IP, IPO5, CMTM4, TUBGCP4, COQ5, ING3, DPYSL2, HINFP, CHEK1, SEMA4D, SC5D, SLC39A3, MRPL10, EI24, NFATC3, PITPNB, PBX4, ACAD8, GRAMD1B, ZNF101, HAUS2, DDX52, APOL1, PLK2, NRGN, BRD7, OCLN, IFI27, PDGFD, POLR3H, ZNF395, ARHGAP5, RPS19BP1, APOBEC3F, AMMECR1, STT3A, NR1H2, DSE, PDXP, MANEA, LYG1, CUL2, GTPBP1, MN1, RIF1, ELP3, PCSK7, INSIG2, TPRG1L, POLR3E, FOXRED2, CRY1, BCR, ZBTB17, POLDIP3, RPL6, CSNK1A1, ZNF675, FBXO44, ZNRF3, RAB11A, GNRH1, ARHGEF12, GNA11, HIC2, ADGRL1, MAP3K7, CNNM1, B9D1, TOGARAM1, GCLM, TTK, WFDC1, TBPL1, ZNF485, CHEK2, EEF1G, ALG8, XPO7, RIGI, RNF217, GTSE1, POLRMT, PCP2, KCNK5, UFM1, ARHGAP42, SESN1, TAB2, RBX1, ZC3H18, ARHGEF19, SIPA1L3, QTMAN, HYOU1, KPNA5, UPF3B, HSPA4, ZNF202, USP28, ZMYM2, RECK, NME1, RBM7, AP1B1, DDX50, KIF13B, SNRPD2, COX19, ADSL, KCTD17, SMU1, DDI2, LIMK2, CREBZF, HMBOX1, ZFP1, TENT4B, ISYNA1, IFT46, ZBTB43, SRPRA, SAV1, PHETA2, ADD3, OIP5, EMID1, ZPR1, CALHM6, PRDM10, RPL21, AK9, MPZL3, NKTR, TIMM8B, TNRC6B, BICD2, CASTOR1, DYNLT5, KCNQ5, NMT2, SLK, ARHGAP22, FBXO6, SF3A1, RCL1, ALKBH2, CNTLN, TMEM62, ATP8B3, ACO1, RAB34, SPTBN1, WSB1, NFX1, ENTPD4, PSMB10, VPS26B, MMUT, CSGALNACT1, NPAT, POLR1D, POLR2D, UBE2D2, DCPS, TLCD4, AHI1, OGA, TGDS, NF1, UBR4, IRF5, RTL6, TRIP10, NFAT5, LZIC, ROBO3, TMEM25, TEF, SOX4, KLF6, TPD52L1, HPDL, WBP4, RNF185, CIAPIN1, EP300, NUDT12, ZBTB16, KLRK1, RCOR2, PARVB, SACK1G, DNAJC11, SUZ12, TULP4, DRG1, GMPR2, MAML2, CNKSR3, TIAL1, ARHGEF3, SLC44A1, HDHD5, ACACA, RCC1, PIEZO1, REXO2, STK10, GAMT, RAD54L, TENT2, PRDX2, DUSP14, WDR59, MLF2, TTLL12, CNOT7, TMEM181, CDCA7, TMEM231, CACNA1I, UBE4A, ZBTB5, RBPMS, EAPP, SIT1, ADD2, ZNF844, KLRC3, ZNF292, PI4KA, TANC1, PPP2R2D, GNL2, STIP1, PLEKHM2, KMT2A, AMD1, MLLT3, ZNF121, PLA2G6, PCMT1, GATAD2A, OAF, LRRC8D, TCF20, NCAPD3, PIP4K2B, NUP93, RDX, DCUN1D5, DENND4C, EWSR1, MIIP, CHORDC1, SSBP4, RNF214, TMEM184B, SPEN, GGT1, ASCC2, NIP7, TMED7, SCYL2, MICAL3, RPS25, COG6, POMZP3, VPS13D, RALGAPA1, CHLSN, ST14, PPP2R1B, PRKCB, ANKRD9, EEF1A1, ARCN1, NFRKB, CLTB, SLC71A1, DLG5, SLC35F2, CD164, HOXB4, WAC, CIRBP, CCDC47, CDCA8, BACH2, AFG2B, TLCD5, MIDN, MLLT10, MAPK8, PTAR1, JAK2, ASF1A, CCDC106, NPR2, RHOG, DMWD, SH3BGRL2, ST13, CCDC171, NDUFAF4, TRIM23, PKD1L2, CLNS1A, RHOBTB2, NCOA7, HOXB5, TMEM259, LRRC57, HNRNPC, RNF215, ICAM4, GBP1, PAK6, KLHDC2, TUBE1, SLC5A10, LIF, TAOK3, OSGIN2, RUSC2, RNF26, FOXO3, ARHGAP45, TBC1D10A
